Source: Rummagene, which extracts columns of genes from supplementary tables. Genes are given as human symbols even where the study used another organism, and not in the table's order.

Genes (45): TNNT2, COXFA4L2, GRHL2, SYT7, ADAMDEC1, TMEM52B, HMX2, CHIT1, LAIR2, DDN, DOC2A, XPNPEP2, PLEKHD1, ITGAD, EDDM3A, HS6ST2, VSIG8, CASR, CYP2J2, CLDN19, GRM1, OXGR1, SLC13A2, IFNG, SLC12A3, POU2AF2, SOX11, UMODL1, TRPV6, VSTM2A, SCNN1G, DNMT3L, KRT25, NPHS1, INPP5J, SMIM43, SLC60A1, NPTX2, HS3ST2, RHCG, PADI1, SERPINA5, GABRD, DIO1, GRIK3
Column: 1471-2105-15-S17-S2-S1.xlsx-Sheet1-Gene
Caption: Analysis of **1**  Additional File 1List of 186 differentially expressed genes and log (FC) ( |log (FC)| > 5)  Click here for file

Genes (35): CD5L, APOC1, MCHR1, SLC6A3, FABP6, CCL18, IBSP, GPR15LG, BIRC7, TNFAIP6, CHRNA1, HTRA4, OPN4, FDCSP, PLPPR5, MUC17, SLC18A3, TEX15, SAA2, S100G, TBX5, PTHLH, SAA4, PAX9, FABP7, MYEOV, GUCA2B, BAAT, RAB42, RTP2, LHX8, SAA1, ITIH1, CA9, PAEP
Column: 1471-2105-15-S17-S2-S1.xlsx-Sheet1-Gene_1
Caption: Analysis of **1**  Additional File 1List of 186 differentially expressed genes and log (FC) ( |log (FC)| > 5)  Click here for file

Paper: PMC4304191
